Paper: PMC12408228
Gene lists read by software from the paper's tables and supplementary files (Rummagene). Names were converted to human gene symbols, whatever the organism studied; row order is not kept.

Column: mmc1.pdf-111-Unnamed_0; mmc3.pdf-140-Unnamed_0
Genes (6): GTF2F1, HNRNPK, DDX6, FAM120A, DDX3X, SRSF1

Column: mmc1.pdf-111-Unnamed_11; mmc3.pdf-140-Unnamed_11
Genes (6): HNRNPK, TARDBP, PTBP1, PCBP2, SLBP, PUF60

Column: mmc1.pdf-112-Unnamed_0; mmc3.pdf-141-Unnamed_0
Genes (8): SRSF1, DDX6, DDX3X, HNRNPK, RBM22, FAM120A, GTF2F1, RBFOX2

Column: mmc1.pdf-112-Unnamed_12; mmc3.pdf-141-Unnamed_12
Genes (5): EIF2S1, KHSRP, GRSF1, KHDRBS1, SLTM

Column: mmc1.pdf-126-Unnamed_2; mmc3.pdf-155-Unnamed_2
Genes (6): SRSF1, SRSF10, SRSF6, SRSF2, SRSF9, SRSF5

Column: mmc1.pdf-126-SRSF11; mmc3.pdf-155-SRSF11
Genes (9): SRSF7, SRSF9, SRSF5, SRSF1, SRSF3, SRSF10, SRSF2, SRSF6, SRSF4

Column: mmc2.xlsx-Table_S2-Table_S2_DE_analysis_between_tumor_and_adjacent_normal
Genes (1814): CDHR3, TRIB1, ZDHHC13, MORN5, NPDC1, PRSS2, MAP3K3, GIMAP5, ZNF486, TROAP, CALCRL, UBE2T, FGD4, NRGN, CENPL, CRYM, CEACAM1, H2AC25, SOX4, DEFA5, SLC25A27, CLCA2, TMEM117, SELP, MS4A15, HBB, IL13RA2, CAB39L, THOC3, MAGOHB, SMAD7, NUSAP1, MRPL47, NPR3, ECE2, LEMD1, DBF4, CXCL2, STARD8, RHOB, PRX, UPK3B, SUB1, LGALS7, PI16, GSTO2, CRISPLD2, HLA-E, CST1, CPS1, RAI2, PFDN4, DNASE1L3, ANO6, CAVIN2, ADAMTS1, ABCC3, SCEL, ALDH3A1, C17orf75, PEBP4, EFCC1, LMTK1, ANLN, MMRN1, GYPC, LGI4, ATP5MF, CD300C, SELENOI, ARRB1, GAB2, GJB1, MFNG, RASIP1, MAP1LC3C, SLC44A2, CSF2, DIXDC1, PRKCZ, SH2D3C, MXRA5, CRY2, PRSS3, ST6GALNAC5, ICAM4, SLIT3, PILRA, MIF, RAET1L, MTURN, C1orf115, ADGRF5, EPCAM, CLVS1, RPS7, RAB38, DOCK6, ADORA2B, MYH10, CELF2, MTFP1, NDNF, MIA, HMBS, MGAT3, HOXA5, THBS4, PIK3R1, FABP1, DES, TBX5, MIDEAS, BRIX1, AK1, RFC4, MEIS2, BZW2, COL4A4, SIX1, ICAM2, ALS2CL, DSCC1, SPRY4, SCGB1A1, FBP1, SCGB3A1, FHL1, HSPB2, BTG2, PLOD2, CXCL6, C5AR1, NOX4, UGT1A6, KLF11, P2RX1, APOH, MESP1, SULT1C4, CST2, SLCO2A1, ME1, SPAG4, CSRP1, EIF4EBP1, CA9, CCDC68, NT5E, PODXL, TNNT1, FGD5, UBD, A2M, BPIFA1, SINHCAF, IGFL1, ZWINT, DMTN, DCHS1, RARA, SDR42E1, CBX7, HSPA12B, NCF2, GAS6, BORA, CRIPT, CSN1S1, GTSF1, COCH, SEC61G, MRPS12, ENTPD3, MUC5B, FAM162B, GPD1, CCN5, ENG, SOCS2, SERPING1, SFTPA2, NDUFAF6, HILPDA, LIMS2, FBXO16, TNNC1, SACK1H, ACACB, ABHD11, PRR4, FAM25A, FRMD4A, SERPINB13, RSPO2, FAM167A, RMI2, GCLC, AQP9, ACVRL1, CXCR1, ROBO2, CENPM, SOCS3, MAFF, GEMIN6, DCTPP1, RAD51, GMNN, GSTM3, PLSCR4, MME, FBLN5, RASSF2, PITPNM2, NOSTRIN, IL33R, COL17A1, ARHGEF17, BPIFB1, FAM107A, RHCG, GRAMD2A, PDCD2L, EGFL7, KLF15, FZD4, TJP2, ENPP2, ITGB8, CXCL9, KRT19, HEYL, PALM, GRK5, LCN2, MRPS23, PPAT, C1QB, CFD, PCOLCE2, ESAM, MUSTN1, TNNT2, HES6, E2F5, HSD17B2, SNRPG, TMEM88, MYO1C, DKK4, TMEM150B, SRPX, CCL19, ABRACL, CIP2A, GUCY1A2, CKAP2, TPPP3, ACKR1, DKK3, LMCD1, CLDN18, PPP1R16B, FLNA, ARHGEF6, TFF3, TMEM74B, ADPRH, RPL39L, SAA2, SORT1, KCNK5, TCF21, PGC, LIN9, KRT20, CTSG, CENPU, CFAP157, CCNB1, TMEM106C, GSTA1, NPR1, CYC1, LDB2, IL11RA, AKR1B10, ADCY4, DYSF, SPMIP6, ITGA8, SLIT2, INSL4, UACA, CT83, ARAP3, BOLA3, PBX1, CASS4, RHEX, NME1, KRT15, MINDY4, HIF3A, LAD1, CENPK, EGR1, THBS2, CPAMD8, SLC16A1, POLE2, MYL3, ARHGEF16, SH3D19, ADAMDEC1, COL11A1, C12orf56, H2BC5, ADD1, CLIC6, TUBA1C, COX7B, PBK, ARHGAP6, MCOLN3, UGT1A7, NEXN, FBLN1, RNF144B, MGLL, GRHL2, SHISA2, SEC14L6, AKR1C2, DUOX1, PLA2G1B, ANGPTL1, NFKBIZ, KIAA0408, MB, MFAP2, CXCL13, NDRG2, CSPG4, LY6D, ROMO1, FLI1, GLS2, MAOA, GLRX3, PRKCH, PEAK1, ATOH8, TOX2, PRAM1, C8orf76, SERPINB3, DEPP1, SPC25, KRT6C, TRIP13, DEPTOR, ADGRF1, RFLNB, LGALS4, TNFRSF10D, TAL1, KPNA2, TMEM132A, TPX2, PTPRZ1, FIBIN, EGR3, PROM2, RCC1, GPR15LG, CSTA, ANKS1A, IER2, SLC12A4, ATP6V1C2, NFAM1, KIF11, OLA1, RECQL4, CLDN2, FAXDC2, ZCCHC2, CBLC, LTF, DEFA3, PDK1, PNPLA6, TPSD1, LAMA2, STK26, NPNT, FAM162A, GPM6B, FRMD4B, SPDEF, LSAMP, KRT10, MYL9, CITED2, PRKG1, LYPLA1, TMPRSS11D, SLC6A4, CD79A, MMP12, APOBEC3A, LARGE2, ADAMTSL4, BET1, ABCA3, ENO1, CEACAM5, MEIS1, C8B, HPCAL1, PRG4, UPK1B, TAMALIN, C11orf96, ZNF138, DYNLT2B, ALDH3B1, FGR, RPL39, LYVE1, SAXO4, NCALD, OLFML2A, NEDD9, LILRA2, DAPL1, ADCY9, MT1E, DSG2, CLDN8, LRR1, COL5A3, CAMP, FOXM1, RGCC, CTSV, MTHFR, DNAAF1, HS6ST2, ABI3BP, CDC6, CASKIN2, ANXA3, PIP5K1B, FHL5, GRIA1, ADHFE1, PCNA, RASL12, FAR2, ZNF92, ESYT3, ARRDC2, BIRC5, TMEM190, ARHGAP44, PCDH17, PRSS22, ANXA10, CACNA2D2, NOTCH1, MEST, GPRIN2, RANBP3L, MMP11, VEGFD, DEFB1, STATH, LAMA4, PKIB, ARHGEF2, CDKN3, JCAD, MUCL1, CCDC138, IGSF10, TP53INP2, CSAG1, CLEC12A, MMP25, LILRB3, RAPGEFL1, MMP10, GCAT, GPA33, DNASE2B, PLPP3, FRY, SESN3, HMMR, IL20RB, ITLN1, TNNC2, PDZRN3, FAP, AMOTL1, PROS1, AMTN, EEF1A2, AQP1, JADE1, TMEM100, CBX3, SGMS2, SPTSSB, PALMD, HSPE1-MOB4, GATA2, SLC15A3, ENTREP1, CRIP2, COL5A2, GALNT3, S100A9, SORBS1, ELMO1, IL37, RPGR, SLC24A3, MYBL2, HDC, ATP10A, MMP1, INPP5A, LEPR, GINS1, MT4, FXYD1, TNFRSF10C, CFAP251, OSR1, ATP2B4, CHCHD2, ZMYND10, IGFL2, CYS1, BRI3BP, INAVA, SLC19A3, SPP1, SPI1, RGS11, NRIP3, CLDN1, SAA1, VAMP2, KHDRBS2, PTHLH, SLC50A1, RBIS, KRTDAP, RRM2, CA1, RPP40, SPRR3, ST6GALNAC6, MAOB, GPRC5A, CDKN2A, TYMS, GSN, TCN1, KLF6, SHMT2, METTL2A, SCN4B, OCIAD2, ST6GALNAC1, TMEM182, ADGRD1, RAD51AP1, PSAT1, LDLR, AURKB, AHCY, S1PR4, PLEKHH2, SUV39H2, GIMAP6, IQSEC1, TMPRSS11E, DSC2, SLCO1B3, PPP1R14D, STXBP6, JPT1, RHOBTB2, AOX1, CGNL1, PPP1R12B, SLC7A5, ADGRE1, PTTG1, MYO1F, F2RL3, SLC6A8, LAMP3, PTS, POLB, EGLN3, PRICKLE2, ABTB1, CLEC3B, PPP1R42, GRB14, LMO7, HK3, LDHA, DAAM2, TBX4, GPX7, KCNK17, FOXF2, PPP1R14B, LRRC31, ADGRL2, C1QTNF12, CCDC167, MSMB, PIGR, MAL, ZNF331, CLDN5, CKS1B, CCL26, FDCSP, MZB1, MTERF1, KIF23, SAMHD1, ID1, OLFML1, HAS1, LNP1, VSTM2L, PDCD10, HGD, KRT6A, CDC20, ADRB1, DEPDC1, FERMT2, POLR2H, DDR2, GCNT3, ALKAL2, CNFN, SOX18, AOC3, SEMA3A, CCL28, PRKCE, LSM5, NME2, CDC42BPG, RBP2, DPEP2, MRPS33, FKBP5, CX3CL1, MPP3, MAMDC2, KIAA0040, SERPINI1, CXCR2, STAP2, ALOX15B, GCG, PRB1, FIRRM, CIART, TDRD10, MAP3K6, TIMP3, KRTCAP3, WNT5A, SORBS3, PXDC1, PRMT3, CFP, CIMIP1, ECSCR, AQP4, VSTM4, SPINK2, MMP19, ARSL, PCP4, FXYD3, GIMAP1, LGI3, TXN, RPS21, ADAMTS4, PLEK2, KLK12, C1orf53, MS4A2, H2AZ1, SCGB2A2, PRB4, TAC1, CPB2, ARHGEF10, CMBL, CASQ2, SOD3, RNASEH2A, PRH2, PERP, MELK, PHYHIPL, CA12, VPREB3, NXF3, ERO1A, SLC27A2, TRPV2, GPR87, CTHRC1, ACTL6A, ABLIM3, RAPGEF2, SIK2, COXFA4L3, GLYATL2, CD207, GALNT18, NKD2, PSPH, CEP55, UBE2S, CDKN1A, DKK1, AIM2, DEPDC1B, KNSTRN, CD302, MROH6, COA1, KCNK3, PID1, TSPAN7, WDR72, CKS2, OGN, SCARA5, MAGEA4, PPFIBP1, NEDD4L, GSDMC, GNG11, NHERF1, HSPB6, GGCT, TNFRSF17, TFB2M, ETV4, LTBP4, SNRPE, SOX2, CD19, WDR12, THRA, GNAQ, LIMD1, SPRR1B, ABHD6, CYP1B1, KLRF1, ROCK2, RHOJ, TNFRSF18, ITGA7, SPN, CYBRD1, SPINK5, TEX30, HIPK2, PLA2G4F, ADRB2, NR4A2, CCDC85A, S100A8, KLF4, EMP2, COX7A1, GPT2, SACK1A, CLEC14A, POC1A, SKP2, TSPAN18, GPM6A, PTPRB, MCAM, GAPDH, HAMP, HOATZ, ABCG2, PROM1, TACC1, LIFR, PDK4, PDE3B, DOCK4, LRRC32, NLRC4, ELOVL6, PYCR3, PRB3, CYB5R3, PDE8B, HJURP, SECISBP2L, DENND3, PDE5A, GREM1, DACH1, CCDC34, HEG1, SNX25, VWF, GLIPR2, SLN, CD83, RHOD, KIF20A, PTPN21, PPP1R15A, CLEC4E, CENPH, NUDT8, CHEK2, NUDT1, OTULINL, ABCB1, GBP4, MDK, PYCR1, WDR38, SEMA6A, LAMP5, KDELR3, VSIG1, SPRR1A, CYGB, SIK1, PGM5, SRD5A1, PRPS2, ZHX3, PCLAF, CD300LF, KIT, MAGI1, ARHGEF26, SEMA3B, DLGAP5, CCBE1, MCM2, ACP5, TOM1L2, CMTM2, VEPH1, ST8SIA6, GDF15, MRPL36, CDC42EP2, HMGA1, GJB5, NLRP3, KCNK1, TMEM223, POLR2M, MS4A7, CAPNS2, ALOX5, LSM2, TMEM255A, PITX1, FASTKD3, LYPD6B, CHEK1, NECAB1, PPBP, CENPN, YDJC, PCDHGC3, VIM, MPDZ, CNTN6, CLIC5, PDLIM4, ZYX, NPM3, IGLL5, NR3C2, CXCL3, CFB, PFN2, SPTBN1, ROBO4, PAICS, HELLS, UBASH3B, TFAP2C, FOLR3, P3H4, VCAM1, TMEM45B, TCEAL2, CBR3, REG1A, USH1C, ZDHHC14, GLB1L2, FNDC1, RAC3, DENND2A, GABARAPL1, NEBL, KRT17, EXOC3L1, ACTG2, DUSP8, PODXL2, POU2AF3, ITPKB, C1QA, SGCG, MT2A, LAMA3, SFRP2, ARHGEF15, ANGPT1, ADH1B, RBMS2, C1orf162, PKP3, HBEGF, DAB2IP, CCDC9B, GIMAP1-GIMAP5, TRIM29, NQO1, RPL22L1, LILRB2, KIF1C, GINS2, DNAJC12, COL3A1, COL13A1, SNRPD1, HSPE1, MRC1, RAB6B, FAM110D, NCF1, SLC16A5, KRT13, S100A7, SGPP2, PRELP, BTNL9, GGTLC1, NME1-NME2, C6orf58, WWC3, LYLDT1, ARHGAP31, PTGIR, UCHL1, SEMA5A, POF1B, SNTN, KHDC1L, RMI1, RPS6KA2, CHAF1B, ZEB2, HHIP, TRIM2, PLAC9, SDC1, SUN2, PDGFB, NR4A3, LTBP2, CA4, PPIL1, INKA2, LY6K, RAPGEF3, LRRFIP1, CLMB, EMCN, BDH1, CRLF1, AGER, ABCA8, SYNM, ZBTB16, CXCL14, MARCO, PLLP, FUT3, HORMAD1, TMEM40, PI3, SYT15, PLPP2, PTPRM, RFX2, USP53, AKR1B15, BPIFB2, TPPP, SEMA3G, MYO15B, ITGB3BP, GIPC2, GEMIN2, COQ3, HMGB3, BUB1B, AGR2, CHIA, ARC, EML1, SST, TGM2, ZBED2, FGA, AKAP12, CXCL16, SEMA4B, BMP5, SLAMF9, SOX17, CAT, ADAM33, GKN2, UGT1A10, FASN, S100A4, NDST1, FABP4, HSPB8, CFAP276, TNS3, KAT6B, PEAR1, MYADM, CABLES1, PCDH1, SLC2A1, ITGA11, MRPL12, EHD2, AKR1C3, SPC24, NCKAP5, LYPD3, SMTN, PHGR1, GPSM1, PHACTR2, SPINK1, ZNF106, DAPK1, C1QTNF7, ASNS, PARD3B, RERG, MYH11, VSIG2, MOCS1, KCNN4, CDCA8, TMEM45A, ABCA9, AMOTL2, FBXW4, APBB1, BARX2, CTDSPL, SPTAN1, GPX2, GDF10, RASL11B, CBR1, CCN1, CCL14, NUF2, UNC13D, MLLT11, ID4, DPT, ZG16B, MAD2L1, WFDC2, DCAF13, SULF1, NTRK2, LRP1, TPBG, GJA4, SFTPB, IL18R1, CEP15, FAM216B, CDCA7, KDM6B, DPYSL2, CRTAC1, COA6, CFAP52, CAV2, RGS17, FPR1, SUGCT, CLDN10, ADAMTSL2, SMAD6, COL10A1, ACSS3, SOSTDC1, CD36, AHCYL2, ABLIM1, MCM4, CFAP144, BOLA2, FOXO3, EPB41L5, EYA2, CADM1, COL1A1, NMU, PPP1R14A, EFNA4, HIGD1B, ISCA2, ALOX5AP, TDO2, CDCA5, MUC13, MS4A1, ZFYVE9, FAM3C, TPSB2, CNMD, TENT5B, SERPINB5, HPRT1, STX11, LYPD1, LAMB2, CIMIP2B, LCAT, SYNPO2, TRIM59, SPAG5, CXCL11, KIF2C, MYRF, SHE, SYNE1, FMO2, IGF2BP3, SBSPON, ECRG4, TMEM204, RNF125, FLNC, FOXO4, VASH1, GAL, TTR, SLC39A8, SEC14L1, TREM1, PTH1R, SIT1, TMEM178A, STEAP1, RPA3, RSPH1, PIP, LGALS7B, PKMYT1, SFTPC, HYAL2, ARHGAP29, TFF2, SIDT2, FAM184A, S100A3, KRT6B, RGS5, CAPN3, GPC3, FILIP1L, ADAMTSL3, TSPYL2, B3GNT3, CAVIN1, SDHAF3, SVEP1, COX4I2, EXOSC5, PLK1, GPC1, PAPSS2, FAM167B, ADA2, CBFA2T3, MAGI3, TGFBR3, GAS7, MT1M, RHOV, STMN1, UQCRHL, CCN4, GSDMB, PLCE1, ASF1B, CSF3, RND1, SLCO4A1, ACOXL, KLF2, LONRF3, PALD1, SLC25A15, EPHB3, SLC25A10, ADIRF, NECTIN1, CCNB2, IL34, MRPL13, DUOXA1, ULBP2, UQCC2, CNN1, SERPINE2, NES, ADAM23, PER2, TLN1, UBE2C, BCAS4, HLX, C11orf21, PAFAH1B3, ARHGEF37, HP, SAA2-SAA4, AKR1C1, NDC80, OSGIN1, F10, CALML5, LONRF1, RALGPS2, DYNLRB2, MTFR1, ZFP36, C5orf46, MMP7, CALB1, RASGRP4, COX7B2, EPB41L4A, RGN, REM1, NDUFB5, EPYC, NR2F1, CP, DEFB4A, MSRB3, LHFPL6, FLVCR2, PDLIM2, APOBEC3B, CALCOCO1, PRC1, CSRNP1, NCAPG, PER1, CRISPLD1, MOCOS, DAPK2, RHBDL2, MND1, CYP4F3, SCUBE1, ERG, GJB2, TK1, TACC2, GPR162, SPRR2E, PPP1R12C, MEF2D, POU2AF1, JDP2, HMCN1, ZNF704, VSIG4, TGFBR2, TBX3, S100A16, LGR4, MKNK2, FIGNL1, REPS2, GPX8, CD93, GRHL1, KRT81, SPARCL1, IGFBP6, AXL, HBA2, FOSB, PECAM1, FUT8, TEK, TSPAN6, TRPC6, FGFBP1, NFIX, FGB, NFKBID, DCUN1D5, ANKRD29, DEFA6, SFTPD, PRDX4, PRIM2, TJP1, TNC, LILRA5, PSMG3, C2CD4B, CYP27A1, COL4A3, LYPD2, MZT1, FPR2, S100B, XAGE3, H1-2, DMPK, AGRP, TMEM106B, UNC13B, DERL3, GIMAP8, MIX23, APOBR, TP63, H2AC8, PLCB4, SCN7A, TTLL7, HECW2, EHF, CRIM1, SHROOM4, RASGEF1B, FHL2, CD1A, MRPL15, BMPER, GJB6, MYLK, WWC2, ITIH3, ADGRE3, PPARG, MMP13, SLC25A25, CHIT1, TNS1, FGFBP2, CCDC17, BCL6B, SCARF1, MTHFD2, GALNT14, IGFBP2, TLCD1, ANGPTL4, KIF13B, DOCK9, ANKRD22, MRGPRF, RDH10, FGFR4, RNF122, ALDH1A2, DLC1, GOLT1B, COL7A1, SFRP4, OLR1, CLTRN, ITGB4, C14orf132, FCN3, RAPGEF4, C7, EDN1, PTGR1, NR4A1, SYNPO, FSTL3, RTN1, AZGP1, BMAL2, NEK2, MMP3, RERGL, MT1G, CLXN, CLIC3, TMEM14A, SFXN1, NTN4, PPM1F, JUN, WFS1, JUND, PGK1, SLC11A1, FANCI, RAB11FIP1, SPINK13, PMAIP1, GADD45B, CD34, GCLM, LMOD1, RETN, CENPA, TWIST1, FCGR3B, PCDHGB7, CDH3, FCN1, THSD1, LAMC3, SCGB2A1, ZNF771, KRT23, CSF3R, ROPN1L, OSCAR, STAC, TGFA, C1orf198, ZMYND15, DOK2, MRPL52, CDK1, FANCD2, KRT14, IL36G, CHRDL1, FEN1, PRAP1, HGF, SLC1A1, MMRN2, CALML3, STARD13, MTFR2, ADH7, ACE, CHI3L1, SLC27A3, PAQR5, SOX7, PRR29, CCDC69, IGFBP3, TIMM8B, CTSW, CD24, CAPN9, LIMCH1, JAM3, TIMM8A, GAB1, KANK2, FXYD6, SPRR2A, PTGDS, NTS, LILRA6, SERPIND1, HBA1, SORD, ANOS1, CD79B, APOLD1, RBP4, CCL7, RTKN2, CDCA4, ALDH2, ATP1A2, MVB12B, DLL4, PKNOX2, ADAMTS8, CAMK2N1, ORC6, ARID5A, KLF13, HYAL1, MSC, RHNO1, TTK, TPSAB1, CDO1, ELN, ITPRIP, RAMP3, YEATS4, CASP12, CYP2S1, TMEM139, TMPRSS4, ZNF385B, HOXD1, ITGA10, KRT5, LRRK2, HPS3, CACNA1H, TNP1, PALM2AKAP2, PCSK1N, UCK2, CYP4F11, DST, SLC12A8, MCEMP1, IL6, TMOD1, ELAPOR2, KDR, NHERF2, PCDH12, CYYR1, MUC4, BMPR2, GPIHBP1, TIE1, AKAP13, METTL1, PDE2A, TBC1D7, EPB41L3, DSC3, FST, RAB5IF, PMCH, SERPINB2, MCM6, F2RL1, ZWILCH, AGTR1, ABCA6, CCNE2, USHBP1, ITIH5, TBX2, ACADL, MCF2L, AP1S1, MACF1, NECTIN4, PLAU, SFN, STK32A, AHNAK, SASH1, COMP, TSKU, MACC1, MYOZ1, CAPSL, DCUN1D1, SPRR2F, SEZ6L2, IRAK3, ADTRP, HBD, FOXF1, RRAS, TNS4, TRIB3, LCN6, GSTM5, VSNL1, KYNU, YAE1, JAM2, TNS2, PDZD2, CCL23, GBP6, MAP4, CENPW, ANK2, WASF3, OSTC, CAV1, SLC46A2, SCG5, ECT2, JAML, PHLDA2, RXFP1, MAPK7, GNA11, TXNDC17, SULT1A1, MMP9, OIP5, TPD52L1, EMP1, RECK, CYP24A1, S100A2, FBXO32, SGCA, ITPKC, LMO2, LRRC46, CHAC2, THBD, SRPX2, HOXB7, UQCC3, SLC51B, VSIR, TMPRSS11A, CDC45, SRXN1, APLN, FAM13C, TLE2, RAPGEF5, RBMS3, MFAP4, AQP5, TM4SF4, COL6A6, REV3L, AGTR2, LAMC2, SYT8, KRT16, EPAS1, S1PR1, PRAME, EDNRB, LAPTM4B, CDH13, EPB41L2, DSG3, VRK1, POSTN, PIK3R5, APOL3, MYZAP, PCP4L1, LEF1, SOX13, ALB, KANK3, SERPINB4, CRABP2, NDRG4, KCNAB2, LPL, RASSF8, VCAN, KLF9, CYP4B1, SRPRB, ADH1C, RACGAP1, PNMT, ASPA, CCT5, BIK, CEMIP, INMT, KLK8, GGH, PKP1, MSR1, AFAP1L1, RASGRP2, SFTPA1, GPR160, ITLN2, VSIG10, BMP2, CLDN3, ESRP1, SERINC2, SPINK6, BUB1, SSH2, DIPK2B, CPED1, RAMP2, TOP2A, PREX1, IRF6, NAA20, TNFSF13, PAGE2, ABCA10, CLEC1A, TMEM156, ADGRG6, TMEM267, PRIM1, FOS, PREX2, FLT4, EGFL8, SELPLG, CADM3, SH3BP5, SIRPB1, SLC19A1, NUP37, EZH2, CEACAM6, S100P, GPX3, SSR4, ATF3, ADAM28, SPOCK2, WFDC3, CNIH4, AURKA, JUNB, VIPR1, ANKRD1, LRCH1, DLL1, RPS18, LTA4H, BLTP1, GATA6, PARPBP, CCNA2, ADARB1, SERINC1, WFDC1, TEKT1, TMEM47, RIPOR1, GOLM1, HLF, FAM3D, NEGR1, NICOL1, VGLL3, CD68, CDH5, SPRR2D, STXBP1, MT1A, PSMD14, DSP, UTRN, C4BPB, CA3, CCM2L, MYCT1, PTGES, SHANK3, WIF1, CXCL10, TUBB3, GSKIP

Column: mmc2.xlsx-Table_S3-Table_S3_DS_analysis_between_tumor_and_adjacent_normal_1
Genes (403): CCNT2, CTNND1, DMKN, LAS1L, FDPS, NCAPG2, CPEB2, SLC25A13, ATXN2, TLCD5, RCOR3, HAUS7, VEGFA, MYO18A, HSF2, ARHGEF11, CLK4, PPP1R13L, NKTR, ABLIM1, ITGA6, METTL25B, CLK2, GSE1, PBRM1, BCHE, DNM1, TFPI, MS4A15, IGFLR1, MORF4L2, CTSC, RPL3, BCAT2, FBXL4, CEACAM1, NDRG2, ATG16L1, CEP295, THTPA, GPBP1L1, CD44, PPT2, MYRF, PRDM1, EXOC7, RPS24, ABLIM3, ERBIN, ANKZF1, SLC35A3, LSM14B, PEX19, NIN, MTA1, DIAPH2, CASP8, NECTIN4, SYK, HYAL2, STEAP4, ZNF502, NFYA, PM20D2, MYO1B, DHDH, ALDOA, MYO6, TMEM107, RBIS, AKAP9, DUS4L, WARS1, KLC1, KCTD15, RBM3, ZNF608, DTNB, KDM6A, KIAA1217, PTPN6, SRSF6, ZNF345, TTC39A, ANKRD49, SDCCAG8, SNRPA1, OGDH, ATP5F1C, TPM1, TEP1, SLC37A2, PLEKHA1, KLHL18, ABCA5, NPRL3, ITGB4, SPAG9, RAI14, CCSER2, DHRS9, SMUG1, MATCAP1, YPEL5, DENND1A, SDR42E1, PGAP2, MYO5B, DONSON, IFI44L, SREK1, WSB1, LRRFIP2, GOLGA2, SYNE2, SYNRG, SCEL, FAM131A, TMEM116, HMGN4, SMTN, PHLDB2, CDKL3, NDUFV3, PRKCE, DTNA, NUMB, SMARCC2, SPTAN1, IRF7, THAP5, REPS1, EHBP1, PARD3, TUT7, PDLIM7, EVI5, BCL2L12, DPY30, ALG13, NEO1, PUM2, EXOG, IRAK4, SVIL, MGAT1, ACTR3B, TRA2A, PRR3, AFMID, ZNF326, B3GALNT1, ISOC2, SLK, CLBA1, EXOC1, PTS, MBNL1, NAA60, RBM26, CLSTN1, DEGS2, DEF8, KLHDC10, PARP11, TCAIM, SLC39A4, LIMCH1, ZBTB21, PHKB, PLXDC1, HEXD, RCC1, GOLGA4, CHORDC1, AFDN, CA12, SERPINA1, PPP1R12A, EPB41, DUSP10, RCSD1, FMNL2, TOP6BL, RIF1, ZC3H11A, FAM76B, ARL4A, VPS39, DNAJC19, RAPGEF2, BRD8, ADD3, GSDMB, TDRD9, KLHL8, MTERF4, KDM4B, ACIN1, DMTN, DOCK6, USP33, ZNF567, ZNF263, NRM, IL6, TIA1, MKNK2, MAP4K3, SLCO4A1, CYP3A5, C1orf50, GSN, NTAN1, HLA-G, CLASP1, MAP3K7, BID, HYCC2, IL7R, HMGN1, RHOT1, DMD, CDC16, ARGLU1, IL32, ELMOD3, CPNE5, PLSCR3, CYRIB, POSTN, PAAF1, SAR1A, MAPKAP1, NT5C2, TMEM79, FASTKD4, MEI1, CHL1, ODF2L, USP54, SLC2A8, FYN, PRMT2, ADGRG6, VLDLR, RNF146, CHCHD7, SCRIB, LSR, PRUNE2, ENC1, ALG2, ADGRG1, WDR27, IFT172, SRPK2, GLI4, FLNA, ITGAE, ARAP1, BAZ2B, CREM, CASK, HSD17B6, SCAI, SUOX, RSRC2, LPAR2, SRP9, METTL26, ATAD3B, HSPA14, LTBP3, SPAST, LMO7, ING3, ADAM15, TSC2, TWF1, MTMR3, ABHD11, DYNC1I2, CC2D2A, PACRGL, WIZ, ACTN1, BCS1L, MACROH2A1, PIP5K1C, ARMCX5, IMMP1L, LRRCC1, XRRA1, MYLK, EVI5L, CALD1, FN1, GUCD1, ZSCAN31, MYO5A, RPRD2, ZNF638, ST7L, MTMR1, CNOT1, DCUN1D2, PAK4, SAXO6, DCAF10, RNH1, FBXL12, INO80E, SEC31A, KCNAB2, UQCC6, KIF13A, MPPE1, TRPM2, CLK1, MYH11, TCF7L2, USP53, MARK3, CDC14B, ANKRD12, PPM1K, POLB, NPHP3, ESYT2, BLNK, PTAFR, COL16A1, GRB7, CLDND1, DENND10, CLASP2, SLC25A29, SNRNP70, CUTC, RSRP1, ASB1, MCAT, ABI1, MIMS1, ENTPD6, DDR1, BPTF, FAT1, GORAB, THEM4, MACF1, ANO1, MYO9B, SINHCAF, MYH14, IGF2BP3, CDKAL1, PPFIBP1, ZNF286A, CD200, CD79B, ZNF83, TMEM45A, AP2B1, TCF20, PLA2G5, PELO, GK5, SYNE1, CSNK1G3, EVA1A, FBLN2, PXYLP1, LUC7L, PUS1, CAST, MBOAT2, CNDP2, TRAPPC9, ZNF514, VAV3, ENAH, E2F6, MCRIP2, APLP2, PLOD2, LONRF3, TMEM126A, ZDHHC21, RALGAPA1, WBP1, TMEM40, AXIN2, SLC2A11, ZNF273, ASAP2, PLK3, HES4, C4orf36, HMGB1, NR1H3, SETD5

Column: mmc2.xlsx-Table_S5-Unnamed_1
Genes (17): VEGFA, CLK1, FBLN2, TPM1, SCEL, PLEKHA1, KIAA1217, ADD3, LIMCH1, COL16A1, PRMT2, RBM3, ESYT2, COL6A3, MYH11, EXOC1, ITGB4

Column: mmc2.xlsx-Table_S6-Unnamed_1
Genes (226): IKBKB, SDCCAG8, PRH1, FMNL3, NECTIN4, CFAP95, CSPP1, ZNF517, SLC37A2, STOML1, JAG2, PPT2, CD44, INO80E, ADAM15, BPTF, TDRD10, ABI1, DISP1, ADGRG1, TPD52L1, LPGAT1, TKT, LSR, FNIP2, DENND1A, PLEKHA1, NRSN2, DROSHA, DMBT1, PLA2G6, SLC2A8, PTPRF, SEC31A, FOLR1, TNC, SELENOO, TRPM2, ATAD3B, TACC1, OXR1, MYO18A, TRA2B, STXBP1, PXYLP1, CC2D2A, EPB41L1, PREPL, P2RY6, TOR2A, HM13, COL16A1, CLK4, METTL22, TSTD1, BANK1, CDK5RAP2, FDPS, MPST, CLK1, PGAP2, AFMID, ISOC2, KCNAB2, ADGRD1, THNSL2, SLC39A4, POLDIP3, TJP1, RHOT1, BIN1, RCC1, ZDHHC4, NEDD4L, ANO1, TMEM79, C4orf36, KLHL18, CNDP2, RPS24, MCRIP2, NDE1, TOP3B, MTA1, LPIN1, DNM1L, MACROH2A1, METTL27, FBLN2, DPP9, TTC12, CUTC, RESF1, TUT7, TCF19, GSE1, DMKN, ENAH, CDH26, PLOD2, TMEM107, DONSON, IGFLR1, HLA-G, CTNND1, VPS39, ZFYVE19, DHRS9, SIGIRR, SLC25A29, TUBD1, LUC7L, FAM131A, TUFT1, IFI44, PDGFA, ALDOA, SYTL2, CTSC, IGF1, DYNC1I2, DIAPH1, PIGQ, LRRCC1, SYBU, CAPN3, ATP5MK, MIA2, GK5, PRPF3, ARHGAP12, STEAP3, BCAT2, CD47, FKBP14, PTPN13, ACCS, MIMS1, C1orf116, G6PC3, GOLGA2, PTPN6, OAZ3, DHX34, TOP6BL, NAALADL1, C8orf58, HEXD, NEK11, HLA-DMB, BDH1, DMAC2, KCTD15, RPRD2, DEF8, SCRIB, DIAPH2, SYNE2, MTMR1, AASS, ZNF160, FAM76B, TSPOAP1, SEMA4A, EPOR, ADNP, MYH14, CRACR2B, MAP3K7, EPB41, SCEL, DDR1, ITGA6, ASAP2, WSB1, ATG9A, ZNF468, HMGN1, DCTD, APTX, POFUT2, BCHE, MYO5A, METTL26, TBC1D25, LDLRAD1, FLNB, DBI, AFDN, NOSTRIN, NUDT7, LPAR2, PGF, TMEM260, EHBP1L1, IGF2BP3, MKNK2, KMT5C, LTBP3, UPF3B, MTSS1, AKT1, GAB1, CDC25B, TCOF1, SERPINA1, FGFR2, SNRNP70, MYO6, PTPRC, PTAFR, KLHL24, PALLD, BCL2L12, CPEB2, AMACR, DCAF10, MYL6, FBXO44, TMBIM1, RGS3, HYCC1, CLDND1, KIAA1217, RGS14, MAP7

Column: mmc2.xlsx-Table_S8-Unnamed_1
Genes (7): MKNK2, PDGFA, CLK4, CC2D2A, BCL2L12, SEC31A, CD44

Column: mmc2.xlsx-Table_S9-Table_S9_DE_analysis_between_different_groups_of_concerned_RBPs
Genes (303): SRBD1, ZFP36L1, QKI, CELF2, HNRNPL, AKAP1, LSM7, EIF4B, RBM34, CSDE1, PUF60, ZFP36, ZC3H11A, HNRNPA1L2, MATR3, MEX3D, THUMPD3, TRA2A, CSTF2, SAFB, PARP10, UPF3B, PARN, SCAF8, THUMPD1, KHDRBS3, APTX, CELF1, TDRD10, SRSF11, SNRNP70, ZRSR2, PNO1, RNF113A, NSUN6, RBM28, ZC3HAV1, CHERP, TMEM63A, RBMS1, ZC3H7A, TUT1, RNPS1, ZNF638, ELAVL1, SYNJ1, ZC3H7B, RBMS2, PABPC1L, ZC3H12A, EIF3G, RC3H1, LSM3, RBM17, PSPC1, IGF2BP3, SFSWAP, SETD1B, MBNL2, RALY, HNRNPF, ENOX2, RBM47, HNRNPC, YTHDC2, MCM3AP, PABPC4, TEP1, SSB, LARP4B, YTHDF2, SRSF2, ZCCHC17, RBM15B, DKC1, UNKL, RBM23, SPEN, PUM2, TRMT1L, UNK, RBMX, PDCD11, RBM18, SNRPE, RBMXL1, SCAF4, SRSF1, RBM3, EIF2D, RBM25, PCBP4, TRMT2A, RBMX2, MCTS1, SART3, PTBP2, TTC14, SNRPA, EWSR1, LSM1, PPIL4, KIN, LSM4, RAVER1, LSM5, LSM10, RBFOX2, SLBP, PARP14, YTHDF1, KRR1, TLR2, FUS, FMR1, PCBP1, CPSF7, TRNAU1AP, CNOT4, HNRNPD, YBX1, ZC3H3, SNRPG, MKRN1, SF3A1, RBM14, CPEB2, HNRNPH1, THUMPD2, SLTM, ZC3H18, SNRPB2, SYNCRIP, TRA2B, SNRPD2, RBM12, LSM6, NONO, TOE1, DND1, RBMS3, SAMD4B, SRSF6, SREK1, SNRPB, SFPQ, RBM22, TNRC6A, LEMD3, U2AF2, CPEB4, ZCRB1, PABPN1, CIRBP, PUM1, RPS3, PNPT1, PABPC1, YTHDC1, HNRNPH3, RCAN2, ZC3H13, ANKHD1, HNRNPR, U2AF1, SLIRP, NOL8, FXR1, RC3H2, DGKQ, UHMK1, KHDRBS1, TRMT1, HNRNPA0, KHSRP, HNRNPAB, SRSF8, CPSF4L, ZMAT5, RBM39, RBM4, LENG9, MBNL1, ZFR, RBM38, SETD1A, G3BP2, CPSF4, KHDRBS2, HNRNPA1, PARP12, ACO1, ZC3H15, HNRNPA2B1, ACIN1, SRRM2, DAZAP1, LARP4, TIA1, UPF1, SF3B4, SNRPN, PPIE, EIF3B, SUPT6H, MKRN2, ANKRD17, RAVER2, GRSF1, LARP6, RBM4B, POLDIP3, DHX8, IREB2, SRSF10, CPSF6, EIF4H, G3BP1, CSTF2T, MEX3C, GTF3A, PTBP1, BICC1, LARP1B, SRSF9, SNRPC, ZC3H14, CCAR1, RBM6, TARDBP, PPRC1, FUBP1, PRPF3, PAN3, RNPC3, DUS3L, ASCC1, PCBP2, NIP7, FXR2, NUCLEOLIN, RBM8A, HNRNPK, RBPMS, L3MBTL3, ZGPAT, CARHSP1, DNAJC17, ZC3H4, TDRKH, RBM26, SAMD4A, RBM5, SRSF5, HDLBP, HNRNPH2, RBM45, LARP7, SRSF3, CLASRP, SF1, SRRT, EIF2S1, YTHDF3, IGF2BP2, ESRP2, TIPARP, HELZ, SRSF7, RBM27, RBM15, SRRM1, ESRP1, RBM7, FUBP3, SUGP1, ZFP36L2, TAF15, HTATSF1, POLR2G, GAPDH, RBM19, RRP7A, TIAL1, LSM2, ZRANB2, HNRNPA3, RBM33, SUGP2, SNRPF, RBM42, HNRNPM, SRSF4, SNRPD3, ZC3H8, U2AF1L4, SNRPD1, RBM10, SNRNP35, LARP1, U2SURP, SAFB2, NAA38

Column: mmc2.xlsx-Table_S11-Table_S11_Summary_of_RBP_activity
Genes (100): TIA1, DKC1, PNPT1, CPSF6, EIF3G, CSTF2T, PTBP1, RBFOX2, SRSF7, DAZAP1, PARN, SF3B4, FXR2, SRSF3, LARP4, RBM22, ASCC1, ZC3H8, HNRNPD, RBM15, HNRNPL, RBM25, RBM47, FUS, TRA2A, PABPN1, PCBP2, PABPC4, GRSF1, CELF1, TARDBP, RBM39, RBM17, SSB, LARP7, IGF2BP3, QKI, EIF2S1, EWSR1, SRSF9, NIP7, G3BP1, PUF60, SAFB2, U2AF1, EIF4B, ACO1, G3BP2, SLTM, HNRNPK, PABPC1, POLR2G, SART3, HNRNPAB, YTHDC2, RBM34, SRSF5, RBM3, CPSF7, SLBP, KHSRP, FUBP3, SRSF4, NONO, KRR1, FMR1, CSTF2, CPEB4, KHDRBS1, UPF1, SNRNP70, SUPT6H, RAVER1, FXR1, PCBP1, SRSF1, IGF2BP2, RPS3, CCAR1, CIRBP, TIAL1, PUM2, AKAP1, HNRNPF, ZRANB2, SUGP2, MATR3, PPIL4, HNRNPA2B1, SFPQ, MBNL1, HNRNPA0, HNRNPM, HNRNPC, RBM27, U2AF2, TAF15, PUM1, HNRNPA1, SF1

Column: mmc2.xlsx-Table_S16-Unnamed_1
Genes (11): SRSF4, QKI, SRSF2, SRSF5, SRSF6, SRSF10, SRSF3, SRSF7, SRSF1, SRSF9, SRSF11

Column: mmc3.pdf-13-Unnamed_0
Genes (16): CSTF2, TAF15, QKI, PPIG, RBFOX2, IGF2BP1, SF3A3, PTBP1, HNRNPM, TIA1, HNRNPK, GRWD1, HNRNPU, SRSF9, RO60, SFPQ

Column: mmc3.pdf-13-Unnamed_2
Genes (5): HNRNPL, SNRNP70, KRR1, G3BP1, QKI

Column: mmc3.pdf-13-TRA2A
Genes (7): PCBP1, G3BP2, PTBP1, RBM39, SSB, EIF4B, SF3B4
